Gene lists read by software from the paper's tables and supplementary files (Rummagene). Names were converted to human gene symbols, whatever the organism studied; row order is not kept.

Genes (18): ANKRD11, ATP2B2, CIC, CNTNAP2, CPZ, DHCR7, ESR2, GRM7, LEO1, LRP1, MAP1A, MYO9B, NF1, NTRK2, PLCB1, SLC6A4, STK39, VIL1
Column: fncel-15-726501.nxml--Gene_symbol; fncel-15-726501.nxml--Orthologous_human_gene_in_SFARI
Caption: CNTNAP2, PLCB1, VIL1, ATP2B2, LRP1, ESR2 had orthologous human genes associated with ASD risk (**Table 1**)  GO enrichment analysis of C58/J mice polymorphic genes with orthologous human genes associated with ASD-riskNF1SLC6A4MAP1ANTRK2MYO9BCNTNAP2PLCB1VIL1ATP2B2LRP1ESR2CICGRM7STK39DHCR7ANKRD11LEO1CPZ

Paper: PMC8488392
